Source: Rummagene, which extracts columns of genes from supplementary tables. Genes are given as human symbols even where the study used another organism, and not in the table's order.

Genes (12): ZNF664, RFLNA, POLE, STX2, DENR, PXMP2, TGM2, MLEC, SACK1D, PLAGL2, BLCAP, TPX2
Column: 1471-2164-13-453.pdf-4-RPLP0

Genes (30): SAT1, TOP2A, GBP4, CX3CL1, APLN, CCNB2, CDC20, C2CD4B, KIF20A, TAGLN, UBE2C, ACKR3, EMCN, ADGRF5, UBD, CEP55, LHX6, ABCG1, NUSAP1, IFI30, PHGDH, SELE, PRC1, ASPM, IL18R1, DLGAP5, SLC7A2, MS4A6A, PTGS2, SOD2
Column: 1471-2164-13-453.pdf-5-Symbol; 1471-2164-13-453.nxml--Symbol
Caption: PML was knocked down in the presence of TNFα treatment (Figure 1d). The top 1**5**  Top 15 genes interactively regulated by PML knockdown and TNFα treatmentCX3CL1UBDSELECMKOR1NLF2MS4A6APHGDHGBP4IFI30PTGS2ABCG1SOD2SLC7A2SAT1IL18R1APLNCDC20LHX6TOP2AKIF20AEMCNCCNB2ASPMUBE2CTAGLNGPR116DLG7PRC1NUSAP1CEP55

Genes (1239): NUP37, ULBP2, LSM4, SCG5, MYC, SKP2, PTPRM, SLC4A7, ZFAND1, SGO1, RGS11, CXCL10, KIF14, QPCT, BUB3, AHCTF1, CAMK2N1, DCUN1D5, GORASP2, PRMT2, NUF2, CRYZL1, TRO, SPSB1, CDKN3, DOCK7, RNASE1, BPHL, CD40, CYB561D2, MIER1, ENC1, SULF2, IL32, FIRRM, ITM2C, TSHZ1, NUSAP1, ELMO1, PRCP, EFHD2, LRRC49, IFI27, ITGA1, PTTG1, CSRNP1, PIP5K1C, BUB1, KLHL4, ISG20, ACP2, PLPP2, RPS4X, PBK, PDGFB, GGH, VPS25, EXOSC6, PDHX, UBE2L3, BNIP3L, PCDH17, ZNF569, BGN, E2F2, ATG16L1, RPL10A, PARP1, PARPBP, SKA3, STOM, FAM241A, NHSL3, NCEH1, OAS3, LEO1, HLA-C, AK2, KIF20B, DERL1, ASF1A, APEH, CTHRC1, CREG1, FJX1, RAB11A, MRPL39, ADAMTS4, TSC22D1, GSDME, SMC4, ABCG1, EVI5, PCSK5, PCDH12, HMGB2, ATP5MC2, DKC1, FRMD6, FAM171A1, TMPO, H2BC21, LRRC20, LDB2, IQGAP1, KNSTRN, CENPW, POLB, HTRA1, CDK5R1, SLC61A1, RNF44, NOVA1, INSIG2, XAF1, SYNM, AIF1L, MTHFS, ESYT1, LEPROT, PRUNE2, BRMS1L, TGFB1I1, ABRAXAS2, NECAP1, IL6, GEMIN4, RASD1, MAP6, SPECC1L, ZZZ3, BST2, PLXNB1, CDC25B, ENKD1, PAM, SGPL1, PSMF1, IVNS1ABP, CGNL1, CDV3, TDG, ITM2B, CENPL, TNFRSF1B, SGO2, CANX, PDLIM7, STX3, ISG15, FZD4, PRR3, SIN3B, RPL13A, THEM6, H2AC18, KDELR3, SLC41A1, C1orf54, PLTP, STX11, HADHA, ARHGEF18, RABGGTB, CCDC6, MPRIP, MAP2K1, UBE2C, UBALD2, EEF1A2, EPB41L3, SIRPA, LFNG, SNX27, ADGRA2, JAM3, MCM2, IDS, ALDH7A1, ZWINT, DNAJC12, MAD2L1, RPAIN, STXBP5, CPE, NRP1, TYMS, CDCA7, BCAS4, PDCL, RHBDF2, UBE2E3, LPXN, MRGBP, MBNL1, TEX261, CDCA3, URM1, STAMBP, CYB5R1, TRIP13, KITLG, AP1B1, ANGPTL2, BMP4, FILIP1, GMFG, MED22, FAM120A, SYNJ2BP, STX12, SRP68, KANK2, H4C12, STX2, CYSTM1, PI4K2B, TRIM38, GLT8D1, GALNT4, CNST, KRT7, EIF3D, NPTN, MRPS26, ACYP1, GMCL1, TMX1, STXBP2, TNFSF4, NMT2, CARD11, PLA2G4C, TTC19, PLGRKT, STAT6, KIF11, ADORA3, DUSP3, CCL14, STK39, HOXB9, TCEAL7, MCU, TNFRSF10D, PTGS2, ATF5, CCNB1, ZXDB, ACSM3, GP1BB, PRDX3, PRRC1, TUBB8, GFPT2, ELOVL4, EEF1AKMT3, PLAU, HACD2, ALOX5AP, RCC1, TMEM154, MYH10, GINS2, SPAG5, CDH13, TMCC3, SCN1B, MCTP1, UXT, RPL13, GOLPH3L, ATP6V1E1, AURKB, OCIAD2, RAB3B, GPR4, CCDC28A, SNN, MAOA, MAPK1, CKAP2, MPDU1, FHL3, PREPL, NT5E, DENND2B, GPSM2, PGM2L1, OXSR1, ELP6, FUT8, DONSON, MED10, WWP1, PIK3CB, EIF2S3, RAB15, MLEC, MKRN1, DNASE1L1, FANCI, PAPSS1, MLH1, RGS4, PIMREG, LRR1, PHF20L1, SKAP2, TUBB, GGPS1, SERPINE2, RRAS2, APBB3, ATP5MC1, HYAL2, PTS, MCM5, MINDY3, JAM2, NUP62, SLC8B1, SNX17, IL4I1, NFE2L3, LOX, SS18, HEY1, FBXO28, NCAPG, ARAP3, RRM2, SLC17A5, ANXA2, CCDC178, MELK, BLCAP, KCNMB4, FTL, POLR2F, NDFIP2, GDPD5, SLC35A3, CEP41, GNPTG, GNB4, AHNAK, MLF1, SCD, LSM2, EDN1, POLE, TBC1D4, B3GALNT1, ATP13A2, KCNAB1, PPP2R2A, NADK, ARHGAP1, NUP205, RABL3, TMEM94, NPTX2, PAIP1, HLA-B, RPL27, SPA17, SLIT2, PLSCR4, ASF1B, CENPE, PPP1R13L, RPLP2, EIF1AX, MYO1D, TMEM60, PRKCA, TMEM47, TBC1D7, CDC50A, CAPN5, HLA-A, BLOC1S1, E2F5, WRNIP1, MFF, LMNB1, DACH1, SELENON, COL4A1, TNFAIP1, CAPRIN1, IFNGR2, CSE1L, DCAF12, TMCO1, PPT1, MEX3C, TACC3, ALDH1A1, H6PD, KIF23, TMEM204, POPDC1, DCBLD2, AKR7A2, NRBP2, TXNDC12, MOAP1, APAF1, YES1, PYCR1, CFB, RFC5, CXCL1, PLEKHG1, GFPT1, ZC3HC1, SDHAF3, DUSP22, ANXA5, DUT, CASP4, C12orf57, TUSC3, TRIP11, TSPO, TLE6, MYRIP, TFDP1, NDC80, PYCARD, NDUFB7, TRIM16, SH3PXD2A, SLFN11, SPATS2L, SAPCD2, PRNP, PLPPR2, PRICKLE1, REV3L, LZTFL1, NTN4, GRPEL2, IMPDH2, GLUD1, PIR, YWHAZ, CMAS, TMEM35A, ZFP91, DSE, CCN1, LAMC1, RRAGB, KATNAL1, LDLR, SHE, PLAAT3, CDT1, ANKRA2, DAGLA, CDH11, PGAP6, DNAJC9, SACK1D, HMOX1, MTCP1, STC2, INTS3, SDCBP, MLKL, CYB5B, NDN, NFIB, RPS27L, INSIG1, TPD52L2, CYB5R3, EMP3, AMY1B, ZDHHC3, NINJ1, WDR41, ITGA11, TNFRSF21, ARHGDIB, MOB1B, SH3BGRL2, CUBN, NREP, GOLT1B, COBLL1, ADPRS, RRS1, CDK4, ATAD2, CENPA, EPHB1, CREB5, ACAD9, PIGN, CTPS1, H4C3, ZDHHC8, EXO1, MMP10, SORBS2, VPS26B, MRPS27, SSH3, PLAT, LYPD1, FTSJ1, PMAIP1, PLAUR, CDCA2, SNRK, LYSMD2, SNRPA1, RPL14, CKS1B, ZNF512B, RAVER1, PLAGL2, LMAN2L, HARS1, PLSCR1, LRRC36, MCM7, SSR2, MIDN, SPTSSA, TIMM22, PIK3C2A, PITPNM1, DAAM1, FHOD1, THYN1, CX3CL1, RFC4, POLA2, ANLN, SLC5A6, GBP2, ASB9, EIF3F, ACADM, ACSL3, DHX33, SEMA3G, RAB22A, LRRC17, SLC41A3, SLC18B1, GADL1, NMU, TMEM54, DBNDD2, LRCH2, AMY1C, HECW2, YWHAH, NBEA, CD9, SS18L2, MYO6, NCOA7, SH3TC1, OAF, CD59, MAP3K3, SLC7A7, MYADM, PHLDA1, PRR11, HS1BP3, RFLNA, PXMP2, GLMP, EXOSC4, PLEKHA5, RAI14, VPS37B, EGFL7, CLEC14A, GART, MSX1, PRDM1, SERPINE1, TPX2, ZNF106, POM121, DOCK6, ADISSP, CXCL11, DEPDC1, MRFAP1L1, CREB3L2, APLN, RRM1, PTBP3, NGRN, IGF2, ADI1, PCBD1, NDRG1, PRRT3, OLAH, RASIP1, SLC35A1, MTMR6, MRPL16, POLE4, PEA15, ETNK1, AMPH, H2AJ, S100A10, IGFBP2, ARFIP1, H2AZ1, SLCO2A1, RPLP0, SNTB1, EMILIN2, CYFIP2, LAYN, KLHL24, IRAK2, GBP4, XBP1, CCDC167, PLCL2, UHRF1, SGIP1, TTPAL, KHDRBS3, PFDN1, EIF4B, CALU, CERS2, JADE3, ASXL2, SUMF1, POU2F2, SLC22A23, ISOC1, TIMM29, G3BP1, SDHD, CZIB, LAMP2, HLA-F, FKBP1A, HLA-G, CITED2, CPXM1, MRPS6, CLIC4, MBP, RYBP, GEMIN5, ZNF544, TRPT1, NOPCHAP1, C6orf58, MRAP2, TMEM123, SLC44A1, FANCD2, TFAM, MAP4K2, DPY19L4, TAX1BP3, GALNT18, CPA3, TARBP2, IL1A, ACO1, CCND2, TINAGL1, CORO1A, TLN1, CLDN7, RAD51AP1, SERTAD3, POLE3, ABI3BP, CMTM7, SECISBP2, MGME1, GNPDA1, SGK1, NRCAM, ACAT1, MEX3D, SOX7, CTDSP2, CDC42EP2, RASGRP3, ZNF559, PLOD2, ZNF664, NLRP1, CXADR, IFITM2, CENPF, MIS18BP1, NET1, FRMD8, ZFAND3, MAP1S, AMFR, KCNK1, PAICS, PRDM8, DOCK9, SPARC, PLK4, MSRB2, SLC50A1, TMEM8B, ZNF35, SRPX, ATP6V1H, PALM, ECH1, PEDS1-UBE2V1, KIT, PRC1, MT2A, SIVA1, MSRB3, YIF1A, HOXD1, RHOB, STAB1, KCNF1, TM9SF1, CCNK, KIF5B, MXD3, PAPPA, TSPAN12, CDC23, H3-3B, CYP1A1, SLC22A17, CPOX, TGOLN2, HPSE, CTSK, CD151, NCAPD2, FAM89A, NLK, TMEM109, MCAM, PTGS1, DLGAP5, MRPS10, ZFAND5, PPIL3, MPP4, VAT1L, PPM1K, CDK6, KIF20A, TAPBP, CENPN, SLC9D1, TMEM97, LRRC42, CIRBP, CHST15, ASB1, KIF2C, USP1, DOCK10, WDFY1, HTR2B, MGMT, FUCA1, ITGAV, NUAK1, ARMCX2, P4HA2, STX10, PDXP, TMEM41B, ATRN, CDK14, RALGDS, ITPR1, ANOS1, NDST1, TST, TBK1, SYT1, ATMIN, SRF, ITM2A, NFKBIE, VMA12, ARL2, KIF4A, FEN1, RHOG, PTP4A1, SEMA3F, PPAT, MYLIP, SYT11, IFITM3, RGS17, ZNF706, ZDHHC12, GNG5, NT5DC3, BCAP29, KCNN2, ASPM, APOO, CNN3, CDCA4, CPT1C, PLIN3, ATP6V0E1, BCL10, CIB1, MTMR9, FABP4, LXN, VAMP3, HCLS1, USB1, UNG, C2CD4B, NFKBIA, TLNRD1, ANG, PLEK2, RAB20, STEAP1, CLEC11A, YIPF1, EMCN, MCM10, SLC71A1, RGS2, LGTN, PLA2G4A, TXNIP, GADD45B, WASF3, GZMA, DAB2, CASP3, FAM20B, ETF1, ADD3, PRMT1, GTF2B, DENND5A, PHGDH, MCM4, MRPL49, TULP4, HSF2BP, GBP5, CCN2, NOTCH4, KLF2, SNX3, TOP2A, TNK2, CD82, TMEM106C, GRK5, CKS2, ABTB3, RSU1, NUDT2, STIL, ACSL4, SLC35A2, PAPSS2, ARHGAP18, LGALS3, KLHL42, CDC20, HMBS, ENTPD1, DTYMK, ZNF622, MAP1LC3B, HMMR, GIMAP4, CD2AP, GBA2, CDK2, MAP3K7CL, CXCR4, PLXND1, HSPA1B, CENPM, MCEE, MT1A, HERC6, DCAF7, MALL, NXN, TIGAR, SPRYD3, DAG1, GMFB, ANXA1, TLE1, CD47, P2RX4, SLC4A11, KCTD17, MAPK6, STC1, ACAT2, TSEN34, TMEFF2, CEP55, ERLEC1, CBY1, ZNF426, FYN, XPC, RNF19A, AKR1C3, COASY, B4GALT1, RTN1, RAP2C, CILK1, MS4A6A, QDPR, ME2, PDLIM3, TNFSF18, ABCA4, RPIA, FKBP11, PCLAF, PNMA2, RHOQ, SELENOT, SUV39H1, USP13, PSTPIP2, RBCK1, TSNAX, SLC25A19, FN3KRP, EFEMP1, STRADB, POLQ, STMN3, CMTM3, NUP107, SUSD1, SCARB1, PAK4, DAPK1, GLIPR1, HDDC2, SLC27A3, DHRS1, GTSE1, RGL1, BMP2, GNG12, LMBR1, PIGW, CABLES1, RFWD3, B2M, GBP1, CCND1, SAMSN1, VAV3, IQGAP3, GDF15, FBXL2, RCN3, SCAMP5, FBXW7, NES, CKAP2L, PBX3, MAPKAPK3, ZNF365, RPS29, PHF19, CHSY3, SLC9A1, ZMYM6, LHFPL6, CTNNB1, BUB1B, FREM1, TTC29, TXNRD1, NUP93, TNFSF10, CD200, COL4A2, PLEKHB2, LAMP1, CAST, UBE4B, SHMT2, G6PC3, TXN, CDCA8, PAQR4, TGM2, CARD8, TMEM71, SVIL, DTL, ASGR1, SESN1, SGSH, ADAM9, TEAD4, DUSP5, ZNF586, MON1B, ADIRF, ACTG1, EOGT, PTX3, TPM1, HEATR1, CYBA, TNFRSF10B, PAK2, CMTM6, ACAD11, TSLIG3A, SOX4, STK4, STARD3NL, STX1A, TMOD1, MANF, GUCD1, RXRA, CCNA2, LYRM4, TROAP, CLDN11, RPS6KA2, SIPA1L2, NID2, B4GALT6, MRPS21, PNPT1, STIM1, DKK3, CDCA5, CYP2R1, CASP9, MRPS16, SLC25A12, ITPR3, GRIN3B, TRAF3IP2, GIMAP2, TAOK2, ZFP90, TRIM5, MKLN1, TRAF4, MVP, GRAMD2B, GYPC, TGFBI, CETP, ADORA2B, RMI2, SYPL1, ITPKA, NAP1L1, LIMK2, CETN2, FBXO5, ARF1, CAV2, CLDN5, EBI3, CENPK, DARS2, TOR2A, PARP14, FKBP2, ALAD, APOD, GARRE1, SERF1B, CHRNA1, LAPTM5, NNMT, DUSP18, TIPRL, SAMD14, TNS3, LGALS3BP, H2BC5, MRPL22, STAT1, AMN1, DEGS1, SNX5, DNAJB9, OAS2, ZNF256, HGH1, CNEP1R1, CALM1, OXCT1, RND3, PMP22, TMTC4, SUGCT, FAM234A, ERCC6L, GM2A, SNRPB2, LAMA4, TSPAN13, FRMD4A, RPN1, GIMAP5, MAPK13, ANXA7, BORA, KIF1B, AURKA, SHTN1, COX16, CD69, PHACTR4, SAMD4A, CEND1, PCYOX1L, EDNRB, SQSTM1, PRKCH, STK38, IFRD2, CNOT8, DUSP16, EDEM1, AXL, PANX1, ATF3, SLC16A14, DNAJB4, MYO1E, SCO1, A2M, TUBB4B, GPD1L, IKBIP, KCTD5, GBA1, IFI44, DKK1, ADAMTS18, ADAMTS9, RPA1, TTK, PCNX2, TXLNA, PLPP4, OIP5, CCNB2, ETS1, DTNA, PRPS2, TNFRSF10A, CDK5RAP2, LUM, DENR, RNF38, ARL6IP6, RAB11FIP5, AARS1, LRRC8C, H2AC20, CCDC34, WASF2, YAP1, SLK, MRFAP1, SUCLG2, MN1, ITGB1, EIF3L, TEDC1, CHST1, CAB39, ATP2A2, SPC25, ELF2, KCNK12, MTCL2, SELENOM, ORC6, CYBRD1, AAMDC, PPP1R16B, TRIB1, TK1, USP11, EEF2K, PUM1, NSG1, ARPP19, ZSCAN9, CRIM1, FGF13, RYK, PMEPA1, COLEC12, PDE4B, FLRT3, LTB, RFXANK, ASPHD2
Column: 1471-2164-13-453-S1.xlsx-siP_U-siC_U-Symbol
Caption: expression analyses. Because siRNAs can have off-target effects, we used two independent PML siRNAs (“siP**1**)  Additional file 1Gene lists. An excel spreadsheet containing the significantly affected gene lists and the ontology annotation information  Click here for file

Genes (1003): ADAM23, AMFR, ANXA3, COL6A1, LYSMD2, MFF, ZNF544, TMEM94, SAT1, COL13A1, TUBB2B, FUCA1, CEBPD, MED10, GEMIN4, NCEH1, ARF1, ARL6IP6, RRM2, CMTM3, ARFIP1, TRIP13, HYOU1, TSEN34, TLE1, SERPINE2, SORT1, AP1S1, PGM3, FAR2, HLA-A, YRDC, ABRAXAS2, SCG5, MCAM, PIDD1, PIGN, ASNS, IL11RA, GDF15, ACADM, TMED10, TUBB, NSMCE1, HMOX1, ITPR1, MAD2L1, EPB41L3, TNK2, RRS1, COXFA4L3, CREB3L2, MYO5C, ENC1, SEC61A2, PLEKHG1, H6PD, PITPNM1, CHRNA1, MMP11, SVBP, SIPA1L2, PAK1IP1, ZFP90, SLC4A7, WASF3, MBP, BRMS1L, ZNF426, PBK, BLCAP, SLC18B1, MMRN1, PCNX2, CLIP3, CAP1, DCAF7, CRADD, FBXO28, TSNAX, NRP1, SMCO4, ADM, ADORA2B, TIPE3, CERS6, TNFRSF21, CXCL8, GLDC, CD9, SH3PXD2A, PHACTR4, TIPRL, NR2F1, GNG12, MPP4, ACO1, CMTM7, SOX18, SCAMP1, STK39, SLC25A24, FGF13, PCSK5, RCN3, PDE5A, PLSCR4, DTYMK, TM4SF18, PLA2G4C, EPRS1, SDC4, ATOSA, HSF2BP, ZNF256, LMNB1, PGM2L1, PDCD5, RAP1B, CSE1L, UBE2E3, WFS1, ALCAM, WDR41, CD2AP, ITM2A, MSRB2, MED22, STX12, ABTB3, PRMT2, ITGB1, ASGR1, FHL3, TMEM41B, CD69, KCTD17, FAHD2B, SLFN11, FLNC, DYSF, HSBP1, SQOR, ICAM2, MAP1LC3B, CDH11, PSMF1, GARRE1, GUCD1, ATMIN, NADK, CDCA7, H3-3A, OCIAD2, VPS37B, NUP37, UBD, DCBLD2, LRR1, ABI3BP, HACD2, MT1G, PYCARD, HYI, CDC23, SNCA, ANXA2, RPS6KA2, TP53I3, SLC35A2, PRDX3, ADAM19, AGA, TST, PUM1, QDPR, CERS2, CTSK, RPS4X, KLF9, RFC4, EIF2S3, BCAP29, BMP2, LEPROT, SOD2, EDEM1, LIPG, COL18A1, SLC27A3, ANKRA2, ADISSP, PAK2, WDFY1, DHX15, EMG1, GPN1, CARD11, GBP2, LRRC17, WRNIP1, PLEKHB2, SNX27, SESN1, LAMB1, NLGN1, TDG, F2RL1, PIGW, ADM2, CXCR4, SPARC, KCNK1, TSLIG3A, DEGS1, CKS1B, PEDS1-UBE2V1, RNF121, HMBS, TUSC3, MYO6, PAPSS2, GDPD5, RIPK2, YAP1, RGS17, ALDH7A1, LZTFL1, MGMT, PITRM1, SNTB1, RABL3, H2BC5, POLR2F, CASP3, CKAP4, TNRC6B, PHB1, GCA, PSMD1, ZFAND5, GLG1, DAPK1, ADI1, TRIM8, NDFIP2, PRRT3, SLC7A14, PWP1, NT5C3B, KDELR3, UAP1, TERF1, PRNP, AUH, PLAT, PLEKHO1, IL1A, CCN2, ACADVL, PLPP1, NET1, TEAD4, ZNF260, CDV3, CD109, ANGPTL2, STAMBP, XRCC5, SYT1, MKLN1, NUDT14, TMEM60, TXNRD1, TSPAN5, ORC6, INPP1, VWCE, CALM1, CCN1, NUP93, PBX3, SDHAF3, ARHGAP27, ADAMTS9, TSPAN9, PDLIM3, SLIT2, APBB2, MRPS27, SNRPA1, PRKCH, SLC17A5, LSM4, ST7, NID2, PSMG1, RGS16, TGFBI, KYNU, ABR, IFRD2, SERPINE1, PGF, DCUN1D3, EEF1AKMT3, ATF3, DNAJC12, KHDRBS3, RPL14, SLC50A1, PAPLN, NUP85, SYNM, NCAPG, CDCA5, PLEK2, LHX6, TNFRSF10B, RNASET2, RHOG, NNMT, TSPO, KCTD5, SCPEP1, LMBR1, MAMDC2, SYT11, GABARAPL2, CRIM1, MAMLD1, IARS1, ITPRID2, MAP4K2, SEMA3F, DACH1, GTF2B, CYBA, ATL3, SRPX, RRAGB, ADPGK, SIRPA, INSIG1, MEX3D, TTPAL, SHTN1, CDK14, ANXA7, RGL1, ANXA1, PGM1, ARAP3, RAB29, REV3L, LAMP2, C2CD4B, GGPS1, DKK1, CNEP1R1, PTP4A1, COL25A1, CILK1, CXCL5, BTG1, NT5DC3, CLDN11, H2AC20, DONSON, VMA12, CLDN14, CMTM6, PMEPA1, ITM2C, CCNA2, PARP14, HCLS1, TGFB2, ERF, PTTG1, CITED2, TMEM54, SNX5, HOXB7, APOO, MAP7D1, INPP5D, RGS5, SNRPB, SYPL1, SQSTM1, NDUFA13, TNFSF18, KRT18, SCO1, ZBED4, SMPD1, CAPN5, HSPA8, FIRRM, UBE4B, LAPTM5, TENT4B, TMEM35A, CHST1, RBCK1, CTBS, COBLL1, HYAL2, STX1A, FBL, IL4I1, TNFRSF10A, CD151, YIPF5, DBNDD2, TSHZ1, SGPL1, MRFAP1L1, ADGRL2, RPS27L, FBXL12, PRKCA, CENPA, ST3GAL5, PTX3, PAPPA, NRBP2, SGIP1, SNN, CDC50A, TNFRSF1B, PRC1, SPATS2L, BLVRA, SUCLG2, MPDU1, RAB33A, CPXM1, SSR1, BCAT1, NES, ATP5IF1, LYN, STX2, FUT8, UBE2C, PHLDA1, NIPSNAP1, ITM2B, INSIG2, PARP1, MAN1A1, GBP1, MAP3K7CL, OLAH, RPIA, TSPAN13, GNPTG, PRKAB1, SCD, LRRC36, PSMB2, C12orf57, ZMYM6, PTGS1, NAXE, CHST15, PRR3, CENPN, MFGE8, CNST, NNAT, CD59, NSG1, DCAKD, DUSP18, RAI14, EPHB1, RAB13, CDKN2AIP, TMCO1, DKK3, SMIM12, TNFSF4, PYCR1, PLAU, POGLUT2, CBS, FTSJ1, CDK6, CMAS, CREG1, ASPHD2, CIRBP, GMFB, GNGT2, ATP6V0E1, TOP2A, H2BC12, RPL29, FRMD4A, CLEC11A, TCF4, CYB5R3, PDGFD, FKBP2, GFPT1, TCEAL7, DESI1, MAF, SPR, MBNL1, CDT1, DOCK10, PAQR4, LHFPL2, H2AC18, HEXB, PAK4, APOD, ZNF106, LARP1B, LACTB, GAMT, FAM234A, FGFR3, FJX1, SNX17, PLOD2, NDRG1, MCTP1, TXNDC12, SPRY1, TMX1, MXD1, PLS3, UHRF1, HDAC1, TTC29, MERTK, SLC35A1, TSEN2, RXRA, BCL10, ASF1A, STAB1, ZNF569, TMEM8B, SLC9D1, MANF, ELP6, NECAP1, PEA15, DIO2, HS1BP3, RAB11FIP5, JADE3, MELK, CTDSP2, ASB1, G6PC3, ANKS1A, FLNB, RAVER1, TSC22D4, CXCL12, DARS2, OTUD6B, ADCY3, VAT1L, PDK3, PPA1, CYFIP2, GMPPA, PICALM, ATP6AP1, DNAJB9, COL4A5, AKR1C3, RRAS2, FZD4, GALNT4, MTMR6, AMY1B, LSM2, DCUN1D5, EVI5, RGS11, SELE, HTRA1, LDLR, NOTCH4, PSAT1, TUSC1, ZFP91, COPB1, FREM1, GADL1, SUSD1, SLC61A1, LRPAP1, SLC30A3, CD47, PLTP, MYC, ULBP2, TSC22D1, SLC8B1, PCDH12, TIGAR, ZEB2, STAT6, SREBF1, DNASE1L1, UNG, PRPF4, MIMS2, SNX2, ABCA4, CDC20, ZNF35, G3BP1, KCNF1, KRT7, CLEC2D, CDH13, NCOA1, TRAF3IP2, URM1, POLA2, EMCN, CEMIP2, TPK1, PRDM1, MYO1E, CAP2, NFE2L3, EVA1A, PSMD2, SAMD14, MVP, PLXNB1, TRIM16, IL18R1, NFE2L1, SRP68, TK1, OXCT1, LTB, XBP1, FAM120A, ISG15, ZFAND6, IL1B, ID1, LYPD1, SHMT2, CTNNB1, TMEM47, H3-3B, MYO1D, ARHGEF18, SEMA4D, ZNF559, KIT, DAGLA, PCLAF, MAPKAPK3, IQGAP3, CLDN5, RNASE1, PLA2G4A, ATF4, ARHGAP1, HOXD1, FAM43A, LAMC2, STK4, ADD3, FEN1, TGM2, CD82, IPPK, SNX10, ACSL1, PPP1R16B, GIMAP2, EFNB2, PTBP3, APP, SLC7A2, EOGT, LHFPL6, DENR, RAD51C, TAGLN, NT5E, MAPK6, LOX, TPD52L2, GEMIN5, MAP6, PHTF2, GBA1, SERTAD4, CCND2, SLC9A1, POGLUT3, QPCT, STC1, STMN3, NUSAP1, AKAP12, PHGDH, CCDC167, ST3GAL4, DTL, ANLN, FDXR, FTL, ICAM1, ACTA2, DOCK9, SUGCT, NBEA, STAT1, MGST1, SRM, ITPKA, CDK5, CYBRD1, PDLIM7, RNF145, ETF1, SEMA3G, AEN, FBXO21, SAMD4A, PFDN1, CDK4, LPXN, SNRPB2, CDCA4, HEATR1, P4HA2, SDCBP, PSTPIP2, YIF1A, SULT1C4, ZXDB, NFYA, DUSP22, PRKACB, TXN, GIMAP5, C2CD2, SERPIND1, WASF2, PLAUR, CCNK, FRMD8, NPTN, ARHGDIB, PPP1R13L, PTGR3, CETN2, NFIB, SLC4A11, MLKL, SS18, ASPM, GCLM, LAYN, NAP1L1, GLT8D1, CNKSR3, LGALS3, ZNF428, CXCL11, CARHSP1, NREP, NMU, POM121, MFAP2, OXSR1, SPA17, FKBP1A, ST3GAL3, RGS12, SLC41A2, SUN2, MTHFD2, DKC1, PTPRM, RFLNA, KIF5B, IDS, KLF2, VAMP3, RPLP2, MSRB3, EIF3D, AKR1A1, PLAGL2, MYL6B, FEZ1, CPT1C, ALOX5AP, E2F2, GSDME, LRP11, PROS1, MYH10, ELF2, RHOQ, AK2, ZNF365, FKBP11, POLE3, POLE, TXLNA, RFWD3, EAF1, CKS2, IMPDH2, GLUD1, GPR4, SULF2, H4C12, RGS2, ME2, TTLL11, RNF14, TTC27, ZDHHC8, ENTPD1, AARS1, DAAM1, TAX1BP3, ZNF664, TMTC4, RYBP, ATOSB, STXBP5, MKRN1, PLIN3, LXN, COLEC12, LDOC1, EPN1, RASD1, CNN3, STEAP1, VASH1, TRIP11, CEP55, PLK4, SNX3, TATDN2, NLK, ZBTB16, LDB2, MGAT4A, RALGDS, TTC19, PPAT, MRPS6, C18orf21, PUS1, TIMP1, FRAS1, THYN1, SSH3, MIDN, ADGRF5, PMAIP1, RMI2, METTL3, GINS2, HPSE, LAMC1, GZMA, MRPL49, EFHD2, CDK2, ZNF706, PDXP, TMEM109, SLC5A6, MAPK13, LGALS3BP, CYTL1, CKAP2L, KCNAB1, GBP5, NUP205, DGCR6L, MYCT1, CRYL1, ARHGEF3, LFNG, NLRP1, CIB1, DHRS3, LRRC49, FABP5, RND3, RPLP0, ZNF586, GART, ELOVL4, NIBAN1, PHPT1, MTFP1, PLCL2, MTCP1, C1orf54, AURKB, CCNB2, RAB3B, CXADR, GLCE, TFDP1, KITLG, PTHLH, PGGHG, RPAIN, CCND1, EGFL7, SCAMP5, L3HYPDH, JUP, ACTG1, ATP2A2, TICAM2, RPL13, ATP1A1, PPM1K, MPZL2, ANTXR1, ARHGEF16, ATP5MC1, ITGA1, STX3, ANXA5, SYNJ2BP, GOLT1B, ZFAND3, ELMO1, SSR2, FMC1, UBL3, RFXANK, PLEKHA5, EPHX4, LAMB3, CCDC25, TSPAN6, PCDH17, SLK, IKBKE, AMY1C, EPAS1, FBXO33, GOLM1, MTMR9, TNS3, XPO4, AKT1S1, ACSL4, ADARB1, CNN2, H4C3, WDR1, MLF1, SLC22A23, CLNS1A, GLIPR2, COASY, LRRC42, TMEM59, GIMAP4, CYB5B, LMAN2L, CENPM, POLB, GOLPH3L, RAB11A, IGFBP2, ADGRA2, BIRC2, CD164, ATP6V1H, LAMA4, CADPS2, WWP1, INKA1, C3orf52, KLHL42, CAPRIN1, GYPC, IQGAP1
Column: 1471-2164-13-453-S1.xlsx-siP_T-siC_T-Symbol

Paper: PMC3542097 (part 1 of 2)
